Gene lists read by software from the paper's tables and supplementary files (Rummagene). Names were converted to human gene symbols, whatever the organism studied; row order is not kept.

Genes (5): ERGIC1, UNC13A, KIF5A, MOB3B, C9orf72
Column: media-1.xlsx-ST2-Unnamed_6
Caption: a single causal signal, identified five high-confidence genes (details in Supplementary Information 6 and **Tables S1**)

Genes (82): PGAP6, C16orf86, G2E3, CAMLG, GOLGA6L9, BAG6, SH3RF1, CTCF, PGS1, NEK1, SDHA, RNF24, EIF4A1, ZNF697, CD247, NUPR1, POU5F1, GPX3, PDZD7, DUS2, FLOT1, RANBP10, ZDHHC6, AP3B2, TMED10, LY6G5C, FNBP1, TAF11, MTAP, PLEKHM1, GPS2, ZNF142, CNTF, TNFSF13, HSD11B2, SAR1B, MPG, IDUA, NIF3L1, SCFD1, MLF2, NDST2, DIP2A, COG3, TPP1, SARM1, ARL13B, SLC9A8, AXIN1, TNFSF12, GAB2, BTBD1, VARS2, SPATA2, DHFR2, ZC2HC1C, HLF, ELMOD1, FOS, MEF2C, CTBP1, ATXN3, SDHB, C9orf72, USP35, CYP27A1, EIF4ENIF1, ATF6B, GFOD2, KCNMB4, RESP18, TBK1, DLG4, PLCH2, PTPRN, MFAP2, RANBP9, RPS6KL1, CTNNA3, MIS12, GABPB2, MRPS33
Column: media-1.xlsx-ST3-Unnamed_3
Caption: a single causal signal, identified five high-confidence genes (details in Supplementary Information 6 and **Tables S1**)

Genes (89): POU5F1, GPS2, KCNMB4, MEF2C, MPG, MIS12, AXIN1, DHFR2, SARM1, HSD11B2, NUPR1, PLCH2, PGAP6, EIF4ENIF1, RANBP10, PDZD7, COG3, EIF4A1, SH3RF1, FLOT1, SCFD1, VARS2, NEK1, DHRS11, MLF2, RPS6KL1, LY6G5C, HLF, ZDHHC6, PTPRN, GAB2, MFAP2, FOS, ATF6B, ZNF697, MTAP, SAR1B, BAG6, NDST2, GOLGA6L9, NCR3, TBK1, CNTF, RNF24, G2E3, SLC9A8, DIP2A, CYP27A1, TPP1, DUS2, AP3B2, FNBP1, C16orf86, CTCF, SDHA, TMED10, RESP18, GPX3, SPATA2, PLEKHM1, NIF3L1, GABPB2, C9orf72, USP35, CD247, TNFSF12, GGNBP2, PGS1, GFOD2, ATXN3, BTBD1, PIGW, ARL13B, ZNHIT3, PSG1, SDHB, TAF11, CAMLG, ELMOD1, IDUA, MRPS33, TNFSF13, CTBP1, ZC2HC1C, ZNF142, RANBP9, MYO19, DLG4, CTNNA3
Column: media-1.xlsx-ST3-Unnamed_4
Caption: a single causal signal, identified five high-confidence genes (details in Supplementary Information 6 and **Tables S1**)

Genes (22): SPATA2, PSMB10, SARM1, LY6G5C, PTBP2, RESP18, MOBP, SAR1B, GOLGA6L10, RANBP10, PDZD7, NDST2, HDGFL3, MYO19, USP35, G2E3, SCFD1, PIGW, CAMLG, GFOD2, SLC9A8, CD247
Column: media-1.xlsx-ST4-Unnamed_3
Caption: a single causal signal, identified five high-confidence genes (details in Supplementary Information 6 and **Tables S1**)

Genes (25): MOBP, NDST2, RANBP10, PIGW, PDZD7, SCFD1, ZNHIT3, USP35, MYO19, SPATA2, CAMLG, SARM1, GGNBP2, GOLGA6L10, G2E3, PTBP2, PSMB10, CD247, LY6G5C, DHRS11, GFOD2, RESP18, HDGFL3, SLC9A8, SAR1B
Column: media-1.xlsx-ST4-Unnamed_4
Caption: a single causal signal, identified five high-confidence genes (details in Supplementary Information 6 and **Tables S1**)

Genes (6): CAMLG, SARM1, SCFD1, TMEM175, BCS1L, WIPI2
Column: media-1.xlsx-ST5-Unnamed_4; media-1.xlsx-ST5-Unnamed_5
Caption: a single causal signal, identified five high-confidence genes (details in Supplementary Information 6 and **Tables S1**)

Paper: PMC9901068
